Paper: PMC12897669
Gene lists read by software from the paper's tables and supplementary files (Rummagene). Names were converted to human gene symbols, whatever the organism studied; row order is not kept.

Column: ijms-27-01195.nxml-Table_2-Unnamed_0
Genes (6): DRICH1, STX12, DNAJC5G, SLCO1B3, GEMIN2, EIF4EBP3
